Gene lists read by software from the paper's tables and supplementary files (Rummagene). Names were converted to human gene symbols, whatever the organism studied; row order is not kept.

Genes (6): CXCR6 NKG7 ADGRG1 CD52 CX3CR1 CXCR4
Column: 41591_2023_2415_MOESM2_ESM.xlsx-TableS1-Unnamed_13
Caption: We studied **1**  Supplementary Tables 1–8

Genes (14): CD28 ITGA6 TXK MAL GPR183 KLF2 TCF7 CCR7 LEF1 SELL CD27 IL7R S1PR1 ATM
Column: 41591_2023_2415_MOESM2_ESM.xlsx-TableS3-Supplementary_Table_3_T-cell_Markers_
Caption: We studied **1**  Supplementary Tables 1–8

Genes (17): CD28 ZFP36L2 S1PR1 GZMA TCF7 CD27 KLF2 KLRB1 CXCR4 ITGA6 CAPG ATM SELL CCR7 CCL5 GPR183 IL7R
Column: 41591_2023_2415_MOESM2_ESM.xlsx-TableS3-Unnamed_1
Caption: We studied **1**  Supplementary Tables 1–8

Genes (6): PRF1 IFNG GZMB CX3CR1 GZMH GZMA
Column: 41591_2023_2415_MOESM2_ESM.xlsx-TableS3-Unnamed_2
Caption: We studied **1**  Supplementary Tables 1–8

Genes (43): GZMB NKG7 JUN TXNIP PRF1 C12orf75 CXCR6 SLAMF7 LYAR GNLY AOAH CX3CR1 CCL5 CTSW GZMK OASL S1PR5 HCST CD44 ITM2C S1PR1 CCR5 EOMES ASCL2 CST7 TYROBP F2R CCL3 CXCR3 GZMA FASLG IFNG CCL4 ABI3 HOPX FCGR3A GZMH FCRL6 GZMM TBX21 CXCR4 KLRG1 CHST12
Column: 41591_2023_2415_MOESM2_ESM.xlsx-TableS3-Unnamed_3
Caption: We studied **1**  Supplementary Tables 1–8

Genes (31): PRF1 TNFRSF9 CD6 MYADM ENTPD1 HOPX CD69 TIGIT CTLA4 NR4A2 CXCL13 CAPG GZMB LAG3 XCL2 ITGAE CD52 CXCL1 CXCR6 PDCD1 IFNG KIF2C CCNA2 NR4A1 RORA TOP2A HAVCR2 CCL3 NR4A3 GZMA MKI67
Column: 41591_2023_2415_MOESM2_ESM.xlsx-TableS3-Unnamed_4
Caption: We studied **1**  Supplementary Tables 1–8

Genes (28): SLA PLSCR1 TNFSF4 ZNF683 CD70 CTSW CXCL13 CCL4 RAB27A LAG3 XCL1 NR4A2 ZEB2 CCL3 ITGAE DUSP4 PRF1 TOX NKG7 GZMK CRTAM CD28 IFNG TIGIT LYST GZMB PDCD1 TNFRSF9
Column: 41591_2023_2415_MOESM2_ESM.xlsx-TableS3-Unnamed_5
Caption: We studied **1**  Supplementary Tables 1–8

Genes (30): FASLG XCL1 IL26 CSF2 HAVCR2 KLRD1 PDCD1 ID2 IFNG CCL3 CST7 CSF1 TNFRSF9 IL10 XCL2 CXCR6 NKG7 CCL4 CTSD TIGIT CD27 HOPX LAG3 CD63 CTSW FAM3C HLA-DRB1 CHST12 GZMB PRF1
Column: 41591_2023_2415_MOESM2_ESM.xlsx-TableS3-Unnamed_6
Caption: We studied **1**  Supplementary Tables 1–8

Genes (32): TIGIT IL21 TOX BCL6 LIMS1 BTLA SESN3 BATF CD200 TOX2 CD4 ICOS NMB TNFRSF4 UCP2 GNG4 TBC1D4 PTPN13 TNFRSF14 MAGEH1 ICA1 NR3C1 TNFRSF18 CORO1B MAF ITM2A TCF7 CTLA4 CTSB CXCL13 SH2D1A CXCR5
Column: 41591_2023_2415_MOESM2_ESM.xlsx-TableS3-Unnamed_7
Caption: We studied **1**  Supplementary Tables 1–8

Genes (18): S100A4 CD4 TNFRSF25 LTB CCL3 ANXA1 CCL4 PLIN2 RORA IFNG S100A11 GPR183 CD40LG CDKN1A KLRB1 IL7R ZBED2 GZMB
Column: 41591_2023_2415_MOESM2_ESM.xlsx-TableS3-Unnamed_8
Caption: We studied **1**  Supplementary Tables 1–8

Genes (30): LAYN TNFRSF1B GLRX PBXIP1 BATF TNFRSF18 GPX1 SAT1 DNPH1 IL2RA TNFRSF4 IRF4 TNFRSF9 FOXP3 IKZF2 TOX2 TBC1D4 NAMPT DUSP4 TIGIT SYNGR2 ICOS CD4 IKZF4 PHLDA1 SNX9 MAF CTLA4 RTKN2 TYMP
Column: 41591_2023_2415_MOESM2_ESM.xlsx-TableS3-Unnamed_9
Caption: We studied **1**  Supplementary Tables 1–8

Genes (19): KLRG1 NKG7 CST7 GZMH GZMK GZMA CCL5 EOMES FGFBP2 ZEB2 GNLY ZNF683 IFNG CCL3 PRF1 CCL4 GZMB CX3CR1 FCGR3A
Column: 41591_2023_2415_MOESM2_ESM.xlsx-TableS3-Unnamed_10
Caption: We studied **1**  Supplementary Tables 1–8

Genes (26): AOAH ZFP36 CCL5 GZMM CST7 KLRD1 FOS CD69 BTG2 TAGAP GZMA IFNG LYAR PARP8 ITM2C CTSW FOSB TNF SAMD3 IER2 DUSP2 ANXA1 CXCR4 GZMK KLRG1 JUN
Column: 41591_2023_2415_MOESM2_ESM.xlsx-TableS3-Unnamed_11
Caption: We studied **1**  Supplementary Tables 1–8

Genes (20): H3C2 CLDND1 CD226 TMEM123 HIF1A PDE3B H1-2 AHI1 COL6A2 JAML SESN3 ARRDC3 H3C8 H1-5 RBPJ H2AC11 COL6A1 PDE7B LRRN3 H2AC16
Column: 41591_2023_2415_MOESM2_ESM.xlsx-TableS5-Table_5_DEG_in_CAR_T_cell_types_in_CARPALL_scRNA-seq_dataset_
Caption: We studied **1**  Supplementary Tables 1–8

Genes (7): NPDC1 KLRG1 GZMM FLT3LG CD8A CD7 SAMHD1
Column: 41591_2023_2415_MOESM2_ESM.xlsx-TableS5-Unnamed_1
Caption: We studied **1**  Supplementary Tables 1–8

Genes (21): CEP128 CMTM7 LIMD2 ABHD17B PASK FCMR GNA12 CAV1 LYAR EOMES NUCB2 GPR183 SMIM43 FXYD2 TIGIT MTSS1 TTN DENND2D HLA-DRA ANTXR2 HMOX1
Column: 41591_2023_2415_MOESM2_ESM.xlsx-TableS5-Unnamed_2
Caption: We studied **1**  Supplementary Tables 1–8

Genes (18): SYNE1 NKG7 S1PR5 TGFBR3 AHNAK GNPTAB ZEB2 CX3CR1 FLNA GZMH GNLY KLRD1 ADGRG1 GZMB ITGAM FCGR3A FGFBP2 PRF1
Column: 41591_2023_2415_MOESM2_ESM.xlsx-TableS5-Unnamed_3
Caption: We studied **1**  Supplementary Tables 1–8

Genes (14): ENC1 YPEL5 DUSP2 KLRG1 CD8A ATG2A NR4A2 TENT5C JUNB CD69 DDX3Y PIK3R1 TSPYL2 CXCR4
Column: 41591_2023_2415_MOESM2_ESM.xlsx-TableS5-Unnamed_5
Caption: We studied **1**  Supplementary Tables 1–8

Genes (13): DUSP2 GZMH CD81 CMC1 CD8A CCL3 CST7 CCL4L2 CCL4 CCL5 CLIC3 ADTRP NKG7
Column: 41591_2023_2415_MOESM2_ESM.xlsx-TableS5-Unnamed_6
Caption: We studied **1**  Supplementary Tables 1–8

Genes (53): LIMD2 NUCB2 CLIC3 JUNB ABHD17B CMC1 H2AC16 GNA12 FXYD2 ADGRG1 CMTM7 CXCR4 CLDND1 S1PR5 MTSS1 PIK3R1 GZMM FCRL3 AHI1 CD81 KLRD1 PDE3B ANTXR2 CCL3 CCL5 TMEM123 PDE7B CAV1 TTN H2AC11 ZEB2 COL6A2 ATG2A H1-5 DENND2D COL6A1 SESN3 HMOX1 EOMES NR4A2 RBPJ KLRG1 DUSP2 FCGR3A CST7 JAML TSPYL2 H3C2 ARRDC3 FCMR GZMH LYAR H3C8
Column: 41591_2023_Article_2415.pdf-3-LRRN3

Paper: PMC10353931
